Gene lists read by software from the paper's tables and supplementary files (Rummagene). Names were converted to human gene symbols, whatever the organism studied; row order is not kept.

Genes (10): ABCB1 ACE CASP3 CYP2D6 IL2 KDR MMP2 PRKCD STAT3 TLR4
Column: pharmaceuticals-18-01017.nxml-Table_1-Gene_Symbol

Paper: PMC12298222
